Paper: PMC9742707
Source: Rummagene, which extracts columns of genes from supplementary tables. Genes are given as human symbols even where the study used another organism, and not in the table's order.

Column: sj-docx-2-tct-10.1177_15330338221142729.docx-0-Gene_marker
Caption: sj-docx-2-tct-10.1177_15330338221142729 - Supplemental material for scAnalyzeR: A Comprehensive Software Package With Graphical User Interface for Single-Cell RNA Sequencing Analysis and its Application on Liver Cancer  Click here for additional data file
Genes (12): CD14, CD163, CD1C, CD33, CD3E, CD4, CD68, CD79A, CD8A, CLEC4C, FOXP3, THBD

Column: sj-docx-2-tct-10.1177_15330338221142729.docx-1-Markers
Genes (5): CD14, CD3E, CD68, CD79A, CD8A
